Paper: PMC4873735
Source: Rummagene, which extracts columns of genes from supplementary tables. Genes are given as human symbols even where the study used another organism, and not in the table's order.

Column: srep26392-s3.xls-Sheet1-translation_4_47E-58
Caption: Supplementary Table S2
Genes (233): RPN2, RPLP0, MTIF2, MRPL32, RPS14, EIF4A2, RPS24, RPL18, RPN1, AARS1, RPS27A, MRPS18B, KARS1, VARS1, SRP68, EIF1AY, ELOC, MRPL48, RPS9, EIF1AD, RPL23A, MRPS35, RPL12, MRPL39, NOA1, EIF3C, EEF2, EIF2B4, RBM3, EIF6, MRPS15, RPL10, EEF1A1, RPL4, MRPL46, HARS1, PTCD3, QRSL1, EIF2S3, FARSB, EEF1B2, EIF3J, IGF2BP3, RPL19, RPS13, RPL23, RPS16, RPS23, RPS2, GFM2, MRPL28, EIF1, RPL5, SUPT5H, RPS26, TARS3, EIF3E, RPL27A, RPL36AL, RPS29, MRPL15, RPL32, EEF1A2, RPL37A, SRP19, NACA, SRP72, EIF3A, EIF5A2, GSPT1, GCN1, SSR4, MRPS28, CDC123, RPL18A, RPS18, MRPL9, SRP14, RPL38, TCEA1, MRPS31, RPS5, SPCS3, DAP3, RPS19, YARS1, GTF2H2, RPL34, PPA2, RPL36, RPL17, EEF1D, RPL26L1, MRPL41, RPS7, EIF2B5, EIF4H, MRRF, MRPL11, LARS1, SRP54, MRPL33, AIMP2, DHPS, RPS3, ETF1, EIF3G, MRPL37, SSR1, PPA1, HBS1L, RPL21, RPL8, GTPBP1, EIF5A, MRPL58, MRPS6, PAIP1, MRPL36, RPL3, MRPL1, TARS1, RPS4X, EIF4B, EIF2B1, CARS2, AIMP1, EIF3K, GFM1, MRPL44, EIF3B, ABCF1, MRPS23, RPL31, RPL14, RPS27, TUFM, RPL13, PABPC1, RPL35, AURKAIP1, MRPL42, RPL24, IARS2, EIF2B3, WARS2, RPL7A, RPS6, EIF2D, EIF2AK2, IARS1, MRPL45, EEF1E1, RPS3A, DENR, MRPS30, SYNM, RPS21, EIF3D, YARS2, WARS1, RPS15, EIF2A, EIF4E, EIF4G1, RPS20, EIF2S1, RPS25, RRBP1, EIF5B, RPLP2, MRPL50, RPL15, RPL11, DARS2, EIF4A1, RARS1, RPL9, EPRS1, RPS15A, RPL27, SRPRA, RPL10A, ELOA, RPS11, RPL30, SRPRB, RPS8, SRP9, EIF5, MRPS10, DHX29, EIF2S2, RPS12, RPL13A, PABPC4, EIF3I, MRPS9, AGO2, RPL7L1, MRPL49, MRPL47, RPL29, EIF3M, SPCS1, RPL7, RPS10, MRPL20, TSFM, MCTS1, MRPS7, LARP1, DDOST, FARSA, MRPS22, MRPL14, DDX3X, MRPL3, RPL22, DARS1, MRPL16, SSR3, ELOB, RPL6, EIF2B2, MRPL40, LARS2, RPL28, HARS2, NARS1, MRPS2, RPLP1, COPS5

Column: srep26392-s3.xls-Sheet1-membrane_disassembly_1_26E-07
Caption: Supplementary Table S2
Genes (32): NUP62, BANF1, NUP85, RAE1, NUP155, NUP58, NUP37, NUP205, NUP188, PRKCA, LMNA, NUP214, CDK1, RANBP2, NUP42, VRK1, PAFAH1B1, NEK9, NUP210, NUP153, TPR, PLK1, NUP107, PRKCB, NUP133, NUP93, CCNB1, NUP98, NUP160, NUP50, NUP88, EMD

Column: srep26392-s3.xls-Sheet1-protein_targeting_to_ER_1_66E-28
Caption: Supplementary Table S2
Genes (90): RPS6, RPS25, CHMP4B, SRP72, RPL19, RPL8, RPL35, RPL31, RPL7A, RPL38, SEC63, RPS4X, SSR3, RPS3, RPL12, SRP68, RPL22, SRP9, RPS19, RPL34, RPL23, RPLP2, SEC62, RPL5, RPL3, RPS14, RPL10A, RPL28, RPL13A, RPS3A, RPS29, RPL11, SRP14, RPS20, RPS24, RPL4, SSR4, SRP54, RPL23A, RPL21, RPS9, RPL27, RPS16, RPS23, RPL17, RPL36, RPS13, SRPRB, RPS7, RPN2, SSR1, RPS8, RPS2, RPS26, RPS5, SPCS3, RPL24, RPL9, RPL32, RPS12, RPLP1, RPL37A, RPS21, RPLP0, RPS27A, RPL6, RPL27A, SRP19, RPL18A, RPL7, SRPRA, RPL29, RPS11, RPS18, RPN1, RPL15, RPS27, RPL10, MACF1, RPL30, DDOST, RPL14, RPL18, RPS10, SPCS1, RPS15A, CHMP4A, RPL26L1, RPL13, RPS15

Column: srep26392-s3.xls-Sheet1-protein_folding_4_51E-32
Caption: Supplementary Table S2
Genes (135): HSP90AB1, HSPA4L, P4HB, SIL1, PFDN2, TBCE, LMAN1, DNAJC2, FKBP9, FKBP7, ERP29, TXN, BAG1, P3H1, TTC9C, BAG3, CHCHD4, PDCL3, FKBP2, LRPAP1, VBP1, DNAJB4, PDILT, TOR1B, HSPA14, TUBB4B, FKBP5, DNAJC7, FKBP3, DNAJA3, CRTAP, HSPD1, PFDN1, CCT4, CCT5, PRKCSH, CDC37, PDIA3, UGGT1, CLPX, DNAJB6, CLU, HSPE1, HSPBP1, PPWD1, PPIL3, CWC27, PPID, FKBP10, HSPA5, TUBB1, DNAJB11, TUBB6, CCT2, TCP1, TTC1, PIGK, PPIE, DNAJA2, DNAJC21, PFDN4, UNC45A, FKBP11, TXNDC5, GANAB, DNAJC19, TOR1A, FKBP14, ST13, TXNL1, CALR, PPIL2, FKBP8, BAG2, DNAJA1, DNAJC10, CHORDC1, GRPEL2, PTGES3, PPIA, TUBA4A, TXN2, PPIAL4A, ERP44, ACTB, PPIH, PPIC, PDIA6, FKBP4, TUBB2A, B2M, HSP90B1, MPDU1, DNAJB1, CCT6A, PPIF, TUBB3, TBCC, PFDN6, HSPA2, EDEM3, TBCB, CLGN, PDIA4, TRAP1, HSP90AA1, MOGS, RANBP2, PPIB, PFDN5, NFYC, PPIL1, ERO1A, TBCA, GRPEL1, HSPA8, DNAJB2, FKBP15, CRYAB, HSPA9, TMX3, EMC1, MESD, TMX1, BAG5, HSPH1, AARS1, CCT7, BAG4, RUVBL2, SH3GLB1, MLEC, FKBP1A, PEX19, PDIA5

Column: srep26392-s3.xls-Sheet1-cell_adhesion_3_43E-05
Caption: Supplementary Table S2
Genes (51): CD46, MSLN, EDIL3, LAMB1, ROCK2, COL5A1, ALCAM, CTNND1, ROCK1, PELP1, ATL3, PALLD, NRAS, RAP2C, ARFGAP1, KRAS, CD47, PPFIA1, ITGB5, LGALS3BP, ITGA5, PTK2B, MCAM, SMAP1, SIPA1, PLOD2, ILK, TTN, LAMC1, SCARB2, CFH, L1CAM, ITGB1, CTNNA1, CD151, ARHGEF2, SCARB1, SCARA3, COLGALT1, DAG1, EGFR, RALA, ACAP2, P3H1, RHEB, ROBO1, CRELD1, HABP2, GIT2, ITGAV, PCOLCE2

Column: srep26392-s3.xls-Sheet1-RNA_splicing_3_33E-49
Caption: Supplementary Table S2
Genes (204): C1QBP, CWC27, SF3B1, SART3, POLR2G, PPP1R9B, MPHOSPH10, RNPS1, YBX1, THRAP3, SON, THOC1, POLR2B, DDX39B, PRPF38B, ZNF638, PPIH, HNRNPA1, PPWD1, ZCCHC8, POLR2L, SRRM1, EFTUD2, WTAP, ZRANB2, SAP18, SNRPD2, SNRNP70, CCAR2, LUC7L3, MBNL1, SRSF6, DDX20, PABPN1, NCBP1, HNRNPH2, RBM28, RBM8A, UBL5, HNRNPK, SFPQ, RTCB, CTNNBL1, DDX47, CSTF2, SRSF11, FUS, LSM2, SRSF2, CDC40, TXNL4A, SRSF1, SMN1, SNRPB2, QKI, U2AF2, PSIP1, HNRNPH1, IVNS1ABP, FRG1, THOC2, RBM17, CDC5L, PRP4K, LSM4, HNRNPUL1, CPSF7, RBM25, PPP2R1A, RBM22, PPIL3, PRPF31, SREK1, SNRPB, RTRAF, PAPOLA, HNRNPC, AKAP17A, DDX46, XAB2, SYNCRIP, SNRPA1, CPSF1, SMC1A, GTF2F2, PPIL1, HNRNPA3, PCBP1, PPP4R2, JMJD6, PHAX, PRMT7, PTBP1, METTL3, SART1, PPP1R8, LSM6, SF3A2, HNRNPH3, HNRNPR, SRPK2, SNRPD1, CSTF1, CELF1, PHF5A, WBP11, ISY1, SF1, IWS1, EIF4A3, PRPF6, RBM39, UPF3B, ACIN1, SRSF9, SNU13, SUGP2, SF3B2, HNRNPA2B1, NCBP2, DHX9, RBFOX2, LGALS3, PRPF3, THOC7, WDR77, GEMIN6, RBMXL1, SMNDC1, USP39, SF3A1, HNRNPF, WBP4, SRSF4, SUPT6H, CWC15, CD2BP2, DNAJC8, LSM7, MAGOHB, SRRM2, PRPF38A, PABPC1, PPP2CA, POLR2E, GEMIN4, POLR2A, TFIP11, SCAF11, HNRNPD, KHSRP, DHX15, SNW1, THOC3, DDX5, BUD31, THOC5, DDX1, SRSF5, NSRP1, RBM41, SLU7, GTF2F1, SF3A3, RALY, PCBP2, PRPF19, SCAF1, SF3B3, NONO, CPSF3, PUF60, SF3B4, LUC7L, RBM5, SNRPC, HNRNPM, GEMIN5, PNN, DCPS, PRPF40A, DDX23, PLRG1, SNRPD3, THOC6, HSPA8, CSTF3, HNRNPU, PRPF4, CCAR1, SF3B5, VIRMA, HNRNPL, DDX41, PRPF8, RBMX, MTREX, PPIE, HNRNPA0, CPSF2, SNRPA, BCAS2, NUDT21, SNRNP200

Column: srep26392-s3.xls-Sheet1-regulation_of_ligase_activity_5_39E-12
Caption: Supplementary Table S2
Genes (68): GCLM, XRCC4, PSMD3, CDC27, PSMA7, CUL1, PSMD10, ANAPC7, PSMD12, NHEJ1, MAD2L1, PSME2, PSMC5, PSMB3, APC, PSMD6, CDK2, PARK7, UBE2L3, PSMA6, PSMD1, CDC16, PSMB1, STUB1, PSME4, PSMA5, BUB1B, PSMB5, PSMC6, PSMD7, PSMC1, RPS27A, PSMC2, PSMD5, ZNF207, BAG5, BMI1, PSME3, PSMC3, ANAPC1, BUB3, PSMD2, PSMA2, PSMB7, CDK1, SKP1, PSMB2, PSMD4, UBE2I, UBE2E1, UBE2C, PLK1, PSMD9, UBE2S, PSMC4, CCNB1, PSME1, PSMA3, PSMG2, TPR, UBE2N, PSMD11, PSMA4, PSMD14, PIN1, PSMA1, CENPF, PSMD13

Column: srep26392-s3.xls-Sheet1-amide_biosynthetic_process_1_62E-56
Caption: Supplementary Table S2
Genes (257): GSS, EIF2S2, RPN2, MRPS30, FARSB, SYNM, EIF1AY, MRPL9, RPL30, RPS18, NACA, RPS26, MRPL50, PPA1, FARSA, RPS8, RPN1, EIF5, MRPL33, DDOST, COPS5, EIF4B, VARS1, HARS2, RPL31, RPS20, CNDP2, EIF3M, MRPL3, EIF1, ASS1, RPS4X, RPS27, EIF4H, SRPRB, RPL32, EEF2, MTIF2, EIF3D, MRPL40, ASNS, GCLC, ELOA, SMPD4, EIF3G, RPS27A, NARS1, EEF1D, EIF3A, MRPL32, MRPS22, SRP68, GART, IARS2, MRPL58, EIF4A1, EIF5A2, EIF4A2, RPL21, ABCF1, MRPL39, DARS2, RPL18, MRPS28, RPL26L1, MRPS23, RPL34, RPS2, RPS3, CPS1, MRPL14, EIF2B5, EIF2D, SSR4, RPS15A, EIF3B, AIMP1, AIMP2, GCN1, EIF2S1, RPS19, DAP3, SRP72, WARS1, RPL19, MRPL42, RPS5, GTPBP1, CDC123, RPL7L1, MRPL28, RPL12, SPCS1, RPS14, RPL27, RPLP1, RPL22, PABPC4, ETF1, NOA1, RPL36AL, EEF1A2, HBS1L, RPL8, IARS1, MRPL41, SUPT5H, DHPS, EIF6, MRPL11, ATIC, MRPS15, MRPL1, RPL17, SPCS3, EIF5A, MRPS35, MCTS1, GFM2, SRP14, RPL6, TCEA1, LARS2, LARP1, DENR, MRRF, RRBP1, TSFM, EIF3I, RPS13, ELOB, EIF2S3, MTHFD1L, AGK, GCLM, TARS1, RPL13, EIF2A, PPA2, LARS1, MRPS7, KARS1, EIF1AD, AARS1, RPS6, EIF2AK2, YARS1, RPS21, MRPS6, CERS2, RPL7, SRP9, GBA1, MRPL36, PTCD3, MRPL49, RPL23A, MRPS9, RPL36, AURKAIP1, RPS7, AGO2, RPS15, RPL15, MRPL15, RPS10, MRPL45, MRPL48, RARS1, EIF2B3, QRSL1, RPL23, EEF1E1, SPTLC2, MTHFD1, MRPS2, RPLP0, RPS11, SSR1, RPL29, GSPT1, MRPL44, EIF2B2, SRPRA, MRPL47, BDH2, GGCT, IGF2BP3, RPL13A, RPLP2, MRPL20, RPS9, MRPL37, RPL3, RPL11, RPL10, DHFR, RPL10A, EEF1A1, PAIP1, TUFM, MRPL16, RPS12, EIF3K, MRPS31, MRPL46, DARS1, RPL18A, EIF4G1, RPL4, EIF4E, RPS29, SRP54, DHX29, CARS2, EIF5B, RPS16, EEF1B2, CAD, EPRS1, EIF2B1, GFM1, SRP19, TARS3, EIF3J, RPS24, RPL37A, YARS2, RPL9, EIF3E, EIF2B4, PABPC1, MRPS10, HAGH, RPL38, PNKD, WARS2, RPL35, MRPS18B, RPL27A, SPTLC1, RPS23, SSR3, HARS1, RPL7A, RPS3A, RPS25, ELOC, EIF3C, DDX3X, RPL14, GTF2H2, RPL28, RPL24, RBM3, RPL5, MTHFD2

Column: srep26392-s3.xls-Sheet1-glycolytic_process_1_34E-03
Caption: Supplementary Table S2
Genes (25): ENO1, ENO2, PGAM4, ALDOC, PFKM, PGK1, HK2, HK1, OGDH, PPP2R5D, ALDOB, PGAM1, PKM, PGAM2, ENO3, GPI, LDHA, TMEM237, PGM1, PGK2, PKLR, PFKL, GAPDH, PFKP, ALDOA

Column: srep26392-s3.xls-Sheet1-cytokinesis_2_09E-08
Caption: Supplementary Table S2
Genes (51): SMC1A, ARHGEF11, NUDC, DCTN3, SEPTIN6, RAB35, ARL3, ACTR3, NUSAP1, PRC1, PIK3C3, ANLN, NEK7, SMC3, SPTBN1, KIF13A, ROCK2, PDS5A, STAG2, NIPBL, PDS5B, MYH10, KIF4B, RAD21, STAG1, KIF4A, ACTR2, RHOB, MAU2, BECN1, SPAST, RHOC, AHCTF1, SON, DIAPH2, USP8, KIF23, ECT2, RHOA, KIF20A, CFL1, IST1, STAMBP, RALA, RACGAP1, WASHC5, APC, MYH9, SNX9, CCDC87, PLK1

Column: srep26392-s3.xls-Sheet1-nucleotide_phosphorylation_3_30E-04
Caption: Supplementary Table S2
Genes (27): SAMM50, TOMM20, PMPCA, TOMM40, DNAJC19, MTX2, HSPA9, TIMM13, TIMM9, MFF, HSP90AA1, TRNT1, PMPCB, TOMM34, CHCHD4, SLC25A6, TIMM21, TSPO, GRPEL2, FIS1, MFN2, TOMM70, TIMM44, GRPEL1, HSPA4, TIMM50, PAM16

Column: srep26392-s3.xls-Sheet1-chromatin_remodeling_3_42E-04
Caption: Supplementary Table S2
Genes (56): BAZ1B, MBD3, H4C1, MBD2, NASP, MORF4L2, PBRM1, CHRAC1, SMARCC1, RSF1, SMARCA5, SMARCA1, BRD4, HNRNPC, SMARCA4, HDAC2, PSME4, NPM1, CHD8, HMGB2, BAZ1A, ACTB, MTA2, CENPH, CBX3, ACTL6A, TOP1, GATAD2B, SMARCD1, CTNNB1, HMGB3, RBBP7, SMARCC2, SSRP1, SMARCE1, RUVBL2, CHD1, SMARCAD1, HDAC1, CHD4, UBTF, SMARCD3, SMARCB1, SMARCA2, BPTF, HMGB1, SUPT5H, HMGA1, RBBP4, HELLS, ATRX, SUPT6H, ANP32E, RUVBL1, SUPT4H1, TFAM

Column: srep26392-s3.xls-Sheet1-apoptotic_process_6_86E-18
Caption: Supplementary Table S2
Genes (311): PARK7, ANP32B, STK24, KRT18, DNAJA3, CASP6, PPP2R1A, SCRIB, RTN3, AIFM1, PSMC1, DSG2, MSH6, MRPS30, SNW1, TRAIP, CHMP3, GSK3B, PDCD5, PSMB7, AIMP2, PLS1, KPNA1, DHCR24, CXCR4, PSMB5, FAM162A, CLU, CTNNB1, PSMD12, UBE2K, CUL3, PPID, DNAJC10, CCAR1, LMNA, BCL2L13, MGMT, ECT2, ABR, PSME4, MAP2K6, CYCS, PUF60, HMGB2, DIABLO, YWHAG, RTN4, ITPR1, PTK2B, IKBKG, ARHGEF11, TMEM214, APC, ZNF622, TRIAP1, ROCK2, PSMB3, PSMD2, PRKCB, PTRH2, ARL6IP5, FXR1, BCLAF1, PSMC4, BABAM2, APIP, CIAPIN1, BAG1, THOC1, KANK2, CDK11A, PRUNE2, ITGAV, BAG3, VDAC1, PSMD11, CUL5, HK2, PSMD10, SNCA, PRDX5, RRP8, NOC2L, PSMB1, MFN2, PSMC6, YWHAQ, ERO1A, C3orf38, PSMA6, RPS27A, ZBTB16, GSDME, MAP2K4, SLC25A6, UBE2Z, CRYAB, POLB, GNB1, SSR3, RHOT1, TSPO, PRKCA, CDK5, PSME2, MAPK1, PPP2CA, APBB1, MFF, TJP1, ARF6, SGPL1, NFKB1, DDX47, CEBPB, UBE4B, APP, AIFM2, KALRN, PSMA4, GPX1, DBNL, ARHGEF6, NUDT2, DIDO1, VIM, PDCL3, ATP7A, YWHAH, SPTAN1, PEA15, RHOB, NAE1, PSMD13, CUL4A, CASP8, CASP9, MSH2, CAV1, TIMM50, PSMD14, DAB2, YARS1, ITCH, PKN2, NMT1, PRKDC, PSMC3, PEG10, CDK1, PAK2, PSMA7, CDK11B, RHOT2, FIS1, CSNK2A2, PSMD7, LGALS1, GGCT, BUB1B, ATG3, STEAP3, CASP7, YWHAE, TRIO, PSMD9, PPP2R2B, LIG4, DDX3X, DLC1, RAC1, HINT2, MLLT11, DNAJB6, PSMC2, PLEC, HMGB1, ROBO1, YWHAZ, SERPINB9, SMNDC1, CRIP1, PDCD10, RBM5, ADD1, CUL2, PPP3R1, NCSTN, FKBP8, TPX2, PSMD4, EIF5A, PPIF, API5, GPI, SLK, STAT1, DSP, CSE1L, CTSC, CLPTM1L, DYNLL1, RPS6, DDX5, HMOX1, CLIC4, PPP2CB, DFFA, RPS6KA1, ATP2A1, MTCH1, SIRT1, POR, RAD21, FAF1, AVEN, PSME1, FGD4, NCKAP1, CD44, OPA1, GAPDH, TAOK1, AKAP13, SOD2, CAAP1, SMS, RACK1, PSMD6, ACIN1, FNTA, HSPD1, GCLM, MRPL41, RABEP1, STK4, HTATIP2, ATG5, ARHGEF16, DNM1L, GCLC, PSMC5, C1QBP, KPNB1, HINT1, THOC6, DYNLL2, PAWR, NOA1, PDCD6IP, VCP, POLR2G, XPA, PRDX3, CCAR2, MYBBP1A, LMNB1, SFN, SH3GLB1, USP47, PSMD1, PSMA2, SUDS3, PSMA5, RFK, TJP2, PSME3, BCAP31, PLS3, BAX, SART1, IGBP1, RPS3, ROCK1, UBE2D3, IFI16, PSMA1, SRA1, DAP3, MLH1, GSN, SLC25A4, DDX41, PDCD6, PSMA3, SAP30BP, TIAL1, TOP2A, HSPE1, CTNNBL1, EBAG9, YWHAB, SQSTM1, RMDN3, CASP14, CUL1, PSMD5, MTCH2, AIMP1, MADD, PSMD3, INPP5D, PML, AATF, OGT, PSMB2, ARHGEF2, ACAA2, KRT8, TRAF2

Column: srep26392-s3.xls-Sheet1-phosphorylation_2_66E-07
Caption: Supplementary Table S2
Genes (311): AKAP9, PSMD11, DUSP3, ELP1, CDK11B, PSMA6, TOP1, CDK11A, MAPK1, PSMD3, RIOK2, PRKAG2, PRKDC, PTK7, INPP1, PKLR, NDUFA9, MAPKAPK2, PRPS1, ROCK1, ARHGEF6, BAZ1B, PSMD14, EIF2AK2, RPS27A, PTK2B, MAP2K6, RICTOR, PGAM4, COX5A, YWHAB, ROCK2, PRKCSH, PPIP5K2, IKBKG, AK4, GTF2H1, CKS1B, DBNL, MNAT1, STK39, PGK1, CKB, LDHA, ALDOB, CPNE3, PRKAA1, CRKL, PMPCB, PLK1, CDK9, CAMK1, SMAD2, TKFC, NDUFAB1, CCNK, DLG1, PSMC4, PIK3C2A, COX4I1, PSMB3, PSMC5, PSME4, PSMB1, HK1, PXN, CDK3, PPP4R1, RPS6KA6, CDK5, PFKP, NEFL, NRAS, GIT2, NOL9, PRKAR2A, DCAF1, UQCRB, COQ7, ATP5F1C, SRPK3, PIK3C3, SDHC, DCLK3, ILF3, PIK3R4, TJP2, PSMD9, PSMA7, IL18, PGM1, PRKAR1B, PSMB7, SNCA, FIP1L1, TRIO, COXFA4, USP15, HK2, PSKH2, MAPKAP1, PKN2, CDK7, PSMD10, PHKG1, FN3KRP, ATF1, TSSK3, GAK, PANK4, YWHAZ, PSMC3, NEK9, PSMD12, COASY, NDUFB3, PFKL, PRKACA, FN3K, PGK2, CMPK1, PSMB5, NDUFS2, PI4K2A, PSMD6, AGK, PAK2, PRKAG1, PRKCA, MAPK8IP1, NDUFS3, MLKL, PDXK, AURKA, CDK6, PRKCZ, AURKAIP1, STK24, PSMA4, PPIP5K1, LAMTOR3, GAPDH, KALRN, PSMA5, ALDOA, CDC42BPB, NRG2, RPS6KA1, PSMC6, NIPSNAP2, ALDH18A1, WEE2, PSMA1, CTBP1, STAT5A, PPP5C, TRIM28, OXSR1, ZC3HC1, PSMD5, ENO2, MAP2K1, BPNT2, EIF2S1, VRK1, FASTKD2, PGAM1, PIP4K2A, STAT3, ERC1, NDUFB1, TTN, PSMB2, SCYL1, EGFR, STK4, CAMK2D, GTF2H2, PSMD4, ILK, ADK, MET, GNE, NRBP1, SPTBN5, PRKAR1A, PRKRA, SQSTM1, UQCRC2, PFKM, PPP2R5D, GSK3B, ILKAP, PSMD1, FASTKD4, NDUFV2, UQCRC1, EIF2AK4, BPNT1, GPS2, MED1, TBK1, COQ9, NME2, PRPS1L1, TAOK1, ROR2, AKAP13, PSME3, GUK1, PSMC2, DTYMK, PAK3, CAD, TPR, NEXN, NDUFA8, GPS1, SPTBN1, GRB2, ALDOC, ENO1, AK2, SLK, KRAS, NDUFS4, NADK2, NDUFB9, NME1, PSMA3, CDK2, EIF2A, TRRAP, PSME1, MSH2, TRIM24, CAV1, PRKCB, SPTBN2, PSMD13, NDUFB6, PML, SRPK2, SCYL2, MAP2K4, PGAM2, ENO3, AAK1, BUB1B, TK1, BRD4, ITGAV, IMPA1, CRYAB, NPTN, NDUFS8, CCNB1, PSMD2, CSNK2A2, GALT, AKAP8L, PEBP1, CSTB, MAP2K3, PSMA2, MVK, PSMD7, GPI, AK1, RBX1, NEK7, SPTAN1, CASK, PEA15, OGDH, UCK2, PAPSS2, NDUFA10, PKM, PACSIN2, HACD3, RFK, HUS1, NDUFA6, PBK, PRP4K, DLD, MAP2K2, KIDINS220, PSMC1, NDUFV1, NDUFV3, WNK1, CSNK1A1, PTPN1, CSNK2B, CDK1, CUL3, CYCS, MTOR, PSME2, CAB39, CSK, CFL1, CALM1, DGKA, APP, AK3, PAPSS1, TP53RK, TMEM237
